Paper: PMC11145170
Source: Rummagene, which extracts columns of genes from supplementary tables. Genes are given as human symbols even where the study used another organism, and not in the table's order.

Column: cd-23-0996_table_s5_suppst5.xlsx-S5_Feature_Descriptions-Unnamed_4
Genes (356): CDKN2B SHQ1 CDK8 GCAT RBM10 RPS6KB2 CSF1R EZH2 ACACA ARID1B ALK HNF1A CHEK1 RET AKT2 FLT1 RPTOR FLCN RAD51B FGFR2 BRD4 PNRC1 FBXW7 H3C2 ASXL2 IRF4 PIK3CA PMS2 PAK5 HRAS FGF19 MAP2K4 IDH2 COP1 MAP2K1 CCND1 SMARCB1 AKT3 PAX8 RAD51 BLM CBFB E2F3 SH2D1A H3-5 LMO1 CCT3 XPO1 PTCH1 SDHA RNF43 KDM6A IRS1 FOXP1 KMT2C KDM5A FGF4 NOTCH2 JAK1 ALOX12B SDHB TSC1 ATM PDPK1 PRKN DICER1 PIM1 PRKAR1A TOP1 MYC PIK3CD AR INPP4A JUN BCL2 KEAP1 LATS2 PHOX2B SUZ12 TMPRSS2 EIF1AX IGF2 CDKN2C RECQL4 KMT2A DIS3 MDC1 MYCL GATA1 SOX9 MSH2 GATA2 FGF3 H1-2 ERCC5 CRLF2 MTOR CD276 NPM1 RAD50 FUBP1 CTLA4 ACAA1 KDM5C MAX ERBB3 PIK3CB MYCN GGCT TENT5C FLT3 EED AURKB TNFRSF14 CARD11 CDKN2A MRE11 ACTA1 SMARCD1 MITF ERCC2 GCNT2 ABL1 DOT1L KMT2D BAP1 DDR2 IL7R LATS1 EGFR PIK3C2G FANCA SF3B1 GNA11 EGFL7 NOTCH1 EWSR1 PARP1 NF2 NOTCH3 U2AF1 SETD2 KIT STK40 CDC73 FGFR4 SMO ATR NTRK3 TSHR CHEK2 CTNNB1 PAX5 DNMT3A CASP8 DNMT3B ACTG1 SOX2 BRCA2 YAP1 RASA1 CTAG1B SPEN CCND2 MAPK1 RUNX1 PRDM1 APC NOTCH4 NF1 PMS1 NBN MDM2 BRAF MLH1 IL10 MEN1 CCNE1 IRS2 RARA MUTYH ATRX AURKA XCL1 CRKL IKZF1 MCL1 ACTC1 JAK3 PAK1 INPP4B PIK3R2 DNMT1 SMAD2 MYOD1 PIK3R1 SDHD POLE CD274 CDK4 ARID5B CBL GRIN2A GSK3B MAP3K1 ABRAXAS1 BARD1 IKBKE EPCAM TCTA BCOR CREBBP TERT FOXL2 BBC3 PDGFRB PIK3C3 PBRM1 NTRK2 CTCF NKX2-1 MEF2B TET1 RAD51D TET2 GREM1 IDH1 PIK3R3 RPS6KA4 CDK12 RAD52 CIC DCUN1D1 TMEM127 CD79B EPHA3 MSH6 TGFBR2 ERBB2 SPOP B2M SOCS1 STAG2 SUFU NFE2L2 MAP2K2 YES1 SDHAF2 RAF1 MPL ASXL1 TP63 MAP3K13 BMPR1A REL ARAF ERCC3 PIK3CG FLT4 ERG MET RICTOR TNFAIP3 AMER1 RIT1 CDKN1A AXIN1 NSD1 FOXA1 TSC2 ARID2 SYK PDGFRA PPP2R1A AXIN2 GNAQ BCL2L1 NRAS PTPRD PDCD1 JAK2 PTEN WT1 PCYT1A FGFR3 RAD51C STK11 BCL6 ARID1A ERCC4 ETV1 RYBP PALB2 FH INSR ERBB4 BTK EPHA5 RAD54L AKT1 SOX17 RB1 CDK6 EPHB1 SMAD4 IFNGR1 CDH1 CUL3 BCL2L11 MED12 TP53 SMARCA4 FANCC KDR ROS1 TRAF7 PTPN11 VTCN1 TBX3 AXL SDHC GNAS TGFBR1 FGFR1 GATA3 NCOR1 RAC1 PMAIP1 ETV6 H2BC5 KRAS IGF1 NTRK1 SMAD3 PLK2 PTPRT HGF CCND3 DAXX ESR1 FAT1 CDKN1B PTPRS SRC IGF1R EP300 MDM4 MYD88 VHL XIAP KLF4 BRCA1 BRIP1 ICOSLG NKX3-1 RHOA

Column: cd-23-0996_table_s12_suppst12.xlsx-S12_Top_Cancer_Type_SVs-Unnamed_3
Genes (75): MYCN NRAS IDH1 CDKN1B TRAF7 PRKAR1A YAP1 PBRM1 VHL KMT2D MAP2K1 NF1 PIK3CA SMAD4 NOTCH1 FGFR3 EWSR1 CDKN2A TERT FGFR1 APC CDK4 GNA11 ATRX TP53 RAF1 FAT1 SPEN PDGFRA ALK SPOP PPP2R1A RARA BRAF E2F3 RB1 FGFR2 KDM6A DAXX KMT2C KEAP1 AR CDKN1A EIF1AX NF2 SOX9 FOXL2 STK11 KIT LATS2 BAP1 CDH1 CDK6 NOTCH2 SDHA RET PIK3R1 KRAS TMPRSS2 PTEN FOXA1 GNAQ ARID1A DICER1 CTNNB1 PTPRT FGF3 ERBB2 BCOR MEN1 SETD2 CCND1 EGFR GATA3 FBXW7

Column: cd-23-0996_table_s14_suppst14.xlsx-S14_Top_Organ_SVs-Unnamed_3
Genes (36): TERT PIK3R1 APC FAT1 AR EWSR1 IDH1 MYCN EGFR KRAS CDH1 SPOP GATA3 KIT RET BCOR PBRM1 ARID1A CDK4 PTEN ATRX BRAF CCND1 FGFR1 KEAP1 PIK3CA FGFR3 VHL NOTCH1 CDKN2A ALK TMPRSS2 TP53 YAP1 NRAS FGF3

Column: cd-23-0996_table_s15_suppst15.xlsx-S15_All_Sig_SVs-Unnamed_3
Genes (312): TOP1 LMO1 IDH1 TNFAIP3 SPOP PARP1 IFNGR1 ESR1 E2F3 FLCN AKT1 XIAP WT1 SHQ1 RBM10 NOTCH4 CUL3 TP53 CDK4 ERG EP300 AKT3 RPS6KB2 MAP3K1 MITF KDM6A CCND2 RAD52 CCNE1 BMPR1A RPS6KA4 EPHA5 CARD11 DNMT3B PDCD1 TGFBR1 CDKN1B LATS1 ERBB3 SMARCB1 RAD50 RPTOR IL10 IRF4 ATRX CTCF AXIN1 IGF1R KMT2A SYK KDM5A ASXL1 KMT2C NKX2-1 CBL FGFR1 MYCL BRIP1 ERCC5 JAK3 RET CTLA4 ASXL2 PTPRS SDHB KLF4 TP63 SOX2 FANCA MED12 CRLF2 ALK MYOD1 CDK6 FOXP1 SRC PIK3C2G RAD51C STK11 JUN CD79B AURKB NBN RHOA MRE11 IL7R EPHB1 MEF2B SDHD SDHAF2 AXL BAP1 FUBP1 MAPK1 SMO NRAS GREM1 REL CD276 KRAS EPCAM NOTCH2 ROS1 PAK1 DDR2 PIM1 PIK3C3 GATA2 SMARCD1 ARID5B TET2 FOXA1 DNMT3A AKT2 RAD51B CDKN2A MYC EPHA3 SOX17 B2M PRDM1 MAP2K4 SH2D1A IGF1 AURKA RASA1 BBC3 TSHR ICOSLG CHEK2 FGFR3 BRD4 VHL NTRK1 PTPRD ATM SUZ12 PIK3R2 BLM PIK3R1 TET1 DOT1L ARID2 STAG2 FGFR2 CDKN1A AMER1 JAK1 PMS1 SF3B1 PAK5 CDC73 SDHA DIS3 FLT1 GRIN2A DICER1 NF2 TGFBR2 PIK3CD NTRK3 CDKN2C MSH6 FH NKX3-1 BCL2L11 POLE CD274 LATS2 PRKAR1A EGFR GNAQ DAXX RAD51D SMARCA4 H3-5 AR SOCS1 BRAF HRAS PTEN CREBBP PHOX2B TMPRSS2 NOTCH3 PMAIP1 PDGFRB RAF1 SPEN MDM4 CCND3 CSF1R INSR CDK12 ALOX12B ATR JAK2 FGF19 IKBKE MCL1 SMAD4 ARID1A SMAD3 EGFL7 IKZF1 HGF MSH2 CDH1 KDM5C MDC1 FGFR4 DCUN1D1 FBXW7 NOTCH1 ABRAXAS1 MET EZH2 SOX9 U2AF1 KEAP1 PTPN11 NTRK2 CIC SMAD2 KIT BCOR PTPRT PNRC1 PBRM1 YAP1 FLT4 EED FGF3 GNAS RAC1 NSD1 TBX3 EWSR1 RB1 CCND1 FLT3 MAP2K2 TRAF7 MTOR CHEK1 DNMT1 MYD88 PIK3CA RUNX1 VTCN1 ERCC2 RYBP TSC2 MYCN NFE2L2 CTNNB1 MEN1 RARA IGF2 IDH2 RECQL4 FOXL2 H3C2 KDR COP1 CDKN2B NCOR1 APC PMS2 MAP2K1 EIF1AX CDK8 FAT1 SETD2 H2BC5 GNA11 MDM2 HNF1A PPP2R1A BRCA2 CASP8 INPP4B TNFRSF14 STK40 RNF43 GATA1 SDHC CBFB KMT2D PDGFRA PRKN FGF4 TSC1 MAX PLK2 TERT AXIN2 BRCA1 ARAF YES1 ERBB2 INPP4A ETV1 H1-2 NF1 CRKL ERBB4 BCL2L1 GATA3 ETV6 BCL6 ARID1B
